Paper: PMC7102465
Gene lists read by software from the paper's tables and supplementary files (Rummagene). Names were converted to human gene symbols, whatever the organism studied; row order is not kept.

Column: ECAM2020-6076572.nxml--Name
Caption: the association among top 5 hub nodes, drug ingredients, and CTM was listed in **Table 3**  The drug ingredients corresponding to hub nodesVEGFAEGFRESR1PLGMAPK3
Genes (19): EGFR ESR1 FGF2 GAPDH HGF HSP90AA1 IGF1 MAPK1 MAPK3 MMP2 MMP9 PLG PTGS2 RHOA SERPINE1 SRC TIMP1 TOP2A VEGFA

Column: ECAM2020-6076572.nxml--Hub_nodes
Caption: the association among top 5 hub nodes, drug ingredients, and CTM was listed in **Table 3**  The drug ingredients corresponding to hub nodesVEGFAEGFRESR1PLGMAPK3
Genes (5): EGFR ESR1 MAPK3 PLG VEGFA
